Paper: PMC7085263
Source: Rummagene, which extracts columns of genes from supplementary tables. Genes are given as human symbols even where the study used another organism, and not in the table's order.

Column: ijmsv17p0720.nxml--Gene_names
Caption: was conducted using SYBR® Premix Ex Taq. The primer sequences are shown in Table **1**  Primer sequencesACSL1FRSREBP1SCDACCPPARγFASGAPDH
Genes (5): GAPDH, SREBF1, FAS, SCD, ACSL1
